Paper: PMC9678881
Gene lists read by software from the paper's tables and supplementary files (Rummagene). Names were converted to human gene symbols, whatever the organism studied; row order is not kept.

Column: 41419_2022_5410_MOESM7_ESM.xlsx-DOWN-SYMBOL
Caption: performed a whole-genome microarray analysis to identify the differentially expressed genes (DEGs) associated with RAI**1**  Suppl.Table1
Genes (290): ABI3BP ACKR4 ADA ADGRD1 ADIRF AFF1 AFF2 AHNAK2 AIMP1 ALDH1A3 ALX1 ANKRD13A ANLN APEX1 APOBEC3B ARHGAP1 ARL6IP4 ARMCX1 ARNT2 ASPM ATOH8 AXL B4GALT6 BDKRB1 BUB1 C6orf132 CA12 CACNA1A CAPNS1 CARD6 CARM1 CASP8 CAV1 CDA CDH10 CDH2 CDIN1 CDK11B CDK15 CEMIP CENPS CIRBP CITED2 CLDN1 CLGN CLU CNTN3 COLEC12 CPA4 CREB3L2 CREB5 CXCL12 CXCL6 CYB5R2 DCBLD2 DCLK1 DIAPH3 DLGAP5 DOK5 DRAP1 DSG2 DSP EBF2 EBF3 EFEMP1 EFNA5 EHD3 ELFN1 ELN EMP1 EPB41L3 ESCO2 F3 FAM43A FAM86B1 FBN2 FGL2 FKBP2 FKBP4 FLG FLNC FMN1 FOXF2 FOXM1 FOXQ1 FUS FXYD5 GABBR2 GABRA3 GALNT12 GLYATL2 GLYR1 GNA11 GNG12 GPRC5A GREB1L GREM2 H2BC14 H2BC17 H2BC18 HAPLN1 HEG1 HERC3 HMGA1 HMGB3 HNRNPM HOXB5 HSPB6 ID1 ID3 IFI30 IGFBP5 IGFBP6 IK IL13RA2 IL7R ITGA2 KCNMA1 KCNQ5 KIF20A KLF7 KREMEN1 KRT34 KRT7 KRTAP1-5 KRTAP2-1 KRTAP2-2 KRTAP2-3 L1CAM LAMC2 LCE1F LCE2A LCE3D LDHA LGR4 LGR5 LOX LOXL2 LPXN LRRC59 LUC7L3 MAGED2 MANSC1 MASP1 MCM8 MED1 MEDAG MLEC MMP1 MMP12 MMP16 MMP3 MOCOS MT1A MT1E MT1F MT1G MT1H MT1HL1 MT1M MT2A MUC1 NALF1 NBPF3 NBPF9 NCAM1 NCAPH NDNF NECTIN3 NFIA NFIB NIBAN1 NOVA1 NRG1 NRSN2 NTNG1 OLFML1 OXTR P3H2 PAX8 PCDH10 PCNP PCOLCE2 PDE1C PDGFRL PEG10 PHB1 PIP5K1A PLA2G4A PLAGL1 PLCB4 PLIN2 PODXL PPP4C PRG4 PRKAR1A PRPS1 PRR11 PSMB6 PSMD11 PTGIS PTGS1 PTX3 PXN RAB13 RAB27B RAB3B RALGPS2 RARB RBPMS RCAN2 RGMB RPL22L1 RPS15 RRBP1 RTF1 RTL8A S100A11 SBSN SCARA3 SCIN SDC4 SEMA3A SERINC2 SERPINB2 SERPINE1 SERTAD2 SFRP1 SFRP2 SH2D4A SH3BGRL3 SH3GL1 SIRPA SKA2 SLC16A2 SLC4A4 SLC7A1 SLC7A14 SLC7A5 SLC9A7 SMAD3 SMAD6 SMNDC1 SMURF2 SNAI1 SNRPC SNRPD1 SPA17 SPOCK1 SPOP SRGAP1 STC2 TCF7 TFPI2 TGFB2 TGFBI TGFBR3 THBD THSD4 TMSB4X TNC TNFRSF11B TNFRSF21 TNIK TNXB TOR1A TP53I11 TPX2 TRAP1 TRAPPC1 TRIM28 TRNP1 TRPC4 TSHZ2 TSLIG3B TSR2 TWIST2 UAP1 UBR1 ULBP3 VPS25 WASF2 WBP11 WNT5A YIPF3 YWHAE ZFP36 ZNF462 ZNF804A ZNF830

Column: 41419_2022_5410_MOESM7_ESM.xlsx-UP-SYMBOL
Caption: performed a whole-genome microarray analysis to identify the differentially expressed genes (DEGs) associated with RAI**1**  Suppl.Table1
Genes (262): A2M ABCA1 ABCA10 ABCA5 ABCA6 ABCA9 ACAN ACOT1 ACTA2 ACVR2A ADAMTS5 ADRA2A AEBP1 AGL ALDH1A1 ALDH1B1 ALDOC ANGPT1 ANKFN1 ANKRD44 ANKRD50 AP1S2 ARHGEF6 ARL17A ARRDC4 ASAH1 ASPA ATF7IP ATP6AP2 BTG1 C1QTNF3 C2 CADPS CES1 CFD CHMP1B CLIP4 CLN3 COL11A1 COL12A1 COL8A1 COMP CORIN CPNE8 CPXM2 CREG1 CRLF1 CSRP2 CTNS CTSF CTSH CYP27A1 CYP51A1 CYP7B1 DCP1A DEPTOR DHCR24 DHCR7 DIO2 DKK2 DMD DOCK3 DOCK4 ECM2 EFEMP2 FASN FAT1 FAT4 FBLN2 FBXO32 FGD6 FMO4 FNDC1 FNIP2 FOSB FOXL2NB FRY GALNT1 GAN GNAQ GPR180 GRIK2 GRN GSTM3 H4C12 H4C5 HAPLN3 HDAC9 HEPH HES1 HEXA HEXB HLA-A HMCN1 HMGCR HMGCS1 HSD17B14 HSD17B7 HSDL1 HSPA2 HTRA1 HYDIN ICAM1 IFI6 IFRD1 IGF2R IGFL3 IL7 INHBA INSIG1 INTU IRAG1 IRS2 ITGA1 ITGA11 ITGA4 ITGA8 ITGAV ITGBL1 ITPR2 JAM2 JCAD KCNH1 KIDINS220 KIF13B KIF26B KLHL24 LAMA2 LDLR LETMD1 LGALS9 LGMN LIN7A LMOD1 LONP2 LPIN1 LPP LRIG3 LRP1 LRRC66 MAN1C1 MAN2B2 MAOA MBOAT1 MFGE8 MGP MKX MLPH MMAB MR1 MSMO1 MTX2 MX1 MYCBP2 MYLIP MYLK NAIP NEGR1 NEO1 NR2F1 NR4A2 NR4A3 NRP2 PAG1 PALLD PANK3 PAPPA PCDH7 PCDHB13 PCDHB14 PDE3A PDE4B PDE5A PDGFD PEPD PHKA1 PLA2G15 PLEKHH2 PLXDC2 PLXNC1 PODNL1 POSTN PPIC PROS1 PRUNE2 PTGDS PTGER4 PTN PTPRK QTMAN RAB11FIP2 RAPGEF6 RASSF8 RDH10 RGS2 RNF145 RNF150 RNF152 RNF217 ROR1 RORA SC5D SCD SCPEP1 SDC2 SEL1L3 SELENOM SEMA5A SERAC1 SETBP1 SHC3 SLC17A5 SLC1A3 SLC2A10 SLC39A8 SLC40A1 SLC44A1 SLC44A2 SLC71A1 SLC7A7 SLC8A1 SMIM13 SOD2 SORT1 SOX4 SQLE ST3GAL5 STMN2 SUGCT SULF2 SVEP1 SYTL2 TBC1D12 TBC1D2B TBC1D4 TCF21 THBS2 TIAM2 TLR4 TMEM200A TMEM245 TMEM39A TNFRSF19 TNS3 TRAF5 TRIB2 TRPS1 TSC22D1 TSHZ1 TSPAN18 TTN UBAC2 VDR WFDC1 WFS1 ZC2HC1A ZEB2 ZMAT3 ZNF106 ZNF331 ZNF404 ZNF618

Column: 41419_2022_Article_5410.nxml--Primer_ID
Caption: RAI1SQLEDHCR7ASAH1HEXAHEXBLGMNCTNSIGF2RSLC17A5SORT1CLN3CTSHCDATGFB2MT2AMT1AMT1MMT1GMT1E18 sβ-Actin
Genes (20): ASAH1 CDA CLN3 CTNS CTSH DHCR7 HEXA HEXB IGF2R LGMN MT1A MT1E MT1G MT1M MT2A RAI1 SLC17A5 SORT1 SQLE TGFB2
